Paper: PMC10879551
Source: Rummagene, which extracts columns of genes from supplementary tables. Genes are given as human symbols even where the study used another organism, and not in the table's order.

Column: Presentation_1.pdf-4-marker
Genes (16): CD38, CD8A, CD274, HAVCR2, ENTPD1, CD19, CD14, PTPRC, TNF, IL17A, PDCD1LG2, CD69, ICOS, IL7R, CD4, TIGIT
